Paper: PMC13540707
Gene lists read by software from the paper's tables and supplementary files (Rummagene). Names were converted to human gene symbols, whatever the organism studied; row order is not kept.

Column: v1.xml-Table_1-Protein_or_lipid
Genes (11): AMBRA1, ARIH1, BCL2L13, BNIP3, FKBP8, FUNDC1, MUL1, NLRX1, PHB2, SIAH1, SMURF1

Column: v1.xml-Table_2-Regulatory_target
Genes (7): BNIP3, FUNDC1, OPTN, PHB2, TFAM, TFEB, ULK1
